Paper: PMC10063665 (part 4 of 9)
Gene lists read by software from the paper's tables and supplementary files (Rummagene). Names were converted to human gene symbols, whatever the organism studied; row order is not kept.

Column: 42003_2023_4683_MOESM7_ESM.xls-3-ID
Caption: for those involved in neurodevelopment and neurodevelopmental and neurological disease (Fig. 1f, Supplementary Data **4**)  Supplementary Data 4
Genes (1024): A4GNT, AADAC, AADACL2, ABCC5, ABCF3, ABHD10, ABHD14A, ABHD14A-ACY1, ABHD14B, ABHD5, ABHD6, ABI3BP, ABTB1, ACAA1, ACAD11, ACAD9, ACAP2, ACOX2, ACP3, ACTL6A, ACTR8, ACTRT3, ACVR2B, ACY1, ADAMTS9, ADCY5, ADGRG7, ADIPOQ, ADPRH, AGTR1, AHSG, ALAS1, ALCAM, ALDH1L1, ALG1L2, ALG3, ALS2CL, AMIGO3, AMOTL2, AMT, ANAPC13, ANKRD28, ANKUB1, ANO10, AP2M1, APEH, APOD, APPL1, ARF4, ARGFX, ARHGAP31, ARHGEF26, ARHGEF3, ARIH2, ARL13B, ARL14, ARL6, ARL6IP5, ARL8B, ARMC8, ARPC4, ARPC4-TTLL3, ARPP21, ASB14, ASTE1, ATG3, ATG7, ATP11B, ATP13A3, ATP13A4, ATP13A5, ATP1B3, ATP2B2, ATP2C1, ATP6V1A, ATR, ATRIP, ATXN7, AZI2, B3GALNT1, B3GNT5, B4GALT4, BAP1, BBX, BCHE, BCL6, BDH1, BFSP2, BHLHE40, BOC, BRK1, BRPF1, BSN, BTD, BTLA, C3orf18, C3orf22, C3orf38, C3orf49, C3orf52, C3orf62, C3orf70, C3orf80, CACNA1D, CACNA2D2, CACNA2D3, CADM2, CADPS, CAMK1, CAMK2N2, CAMKV, CAMP, CAND2, CAPN7, CASR, CAV3, CBLB, CCDC12, CCDC13, CCDC14, CCDC174, CCDC191, CCDC39, CCDC50, CCDC51, CCDC54, CCDC66, CCDC71, CCDC80, CCK, CCNL1, CCR1, CCR2, CCR3, CCR4, CCR5, CCR8, CCR9, CCRL2, CD200, CD200R1, CD200R1L, CD47, CD80, CD86, CD96, CDC25A, CDCP1, CDHR4, CDV3, CELSR3, CEP15, CEP19, CEP63, CEP70, CEP97, CFAP100, CFAP20DC, CFAP44, CFAP91, CFAP92, CGGBP1, CHCHD4, CHCHD6, CHDH, CHL1, CHMP2B, CHRD, CHST13, CHST2, CIDEC, CIP2A, CISH, CLASP2, CLCN2, CLDN1, CLDN11, CLDN16, CLDN18, CLDND1, CLEC3B, CLRN1, CLSTN2, CMC1, CMSS1, CMTM6, CMTM7, CMTM8, CNBP, CNOT10, CNTN3, CNTN4, CNTN6, COL6A5, COL6A6, COL7A1, COL8A1, COLQ, COMMD2, COPB2, COPG1, COX17, CP, CPA3, CPB1, CPN2, CPNE4, CPNE9, CPOX, CRBN, CRELD1, CRIPTO, CRTAP, CRYBG3, CRYGS, CSPG5, CSRNP1, CSTA, CTDSPL, CTNNB1, CX3CR1, CXCR6, CYB561D2, CYP8B1, DAG1, DALRD3, DAZL, DBR1, DCAF1, DCBLD2, DCLK3, DCP1A, DCUN1D1, DENND6A, DGKG, DHFR2, DHX30, DHX36, DIPK2A, DLEC1, DLG1, DNAH1, DNAH12, DNAJB11, DNAJB8, DNAJC13, DNAJC19, DNASE1L3, DOCK3, DPH3, DPPA2, DPPA4, DRC9, DRD3, DTX3L, DUSP7, DVL3, DYNC1LI1, DYNLT2B, DZIP1L, DZIP3, EAF1, EAF2, EBLN2, ECE2, ECT2, EDEM1, EEFSEC, EFCAB12, EFCC1, EFHB, EHHADH, EIF1B, EIF2A, EIF2B5, EIF4A2, EIF4E3, EIF4G1, EIF5A2, ELP6, EMC3, ENTPD3, EOGT, EOMES, EPHA3, EPHA6, EPHB1, EPHB3, EPM2AIP1, ERC2, ERICH6, ESYT3, ETV5, EXOG, EXOSC7, FAIM, FAM107A, FAM131A, FAM162A, FAM194C, FAM3D, FAM43A, FANCD2, FANCD2OS, FBLN2, FBXL2, FBXO40, FBXO45, FBXW12, FETUB, FEZF2, FGD5, FGF12, FHIT, FILIP1L, FLNB, FNDC3B, FOXL2, FOXL2NB, FOXP1, FRMD4B, FSTL1, FXR1, FYCO1, FYTTD1, GABRR3, GADL1, GALNT15, GAP43, GASK1A, GATA2, GBE1, GCSAM, GFM1, GHRL, GHSR, GK5, GLB1, GLT8D1, GLYCTK, GMNC, GMPPB, GMPS, GNAI2, GNAT1, GNB4, GNL3, GOLGA4, GOLGB1, GOLIM4, GORASP1, GP5, GP9, GPD1L, GPR149, GPR15, GPR156, GPR160, GPR171, GPR27, GPR62, GPR87, GPX1, GRAMD1C, GRIP2, GRK7, GRM2, GRM7, GSK3B, GTF2E1, GTPBP8, GUCA1C, GXYLT2, GYG1, H1-10, H1-8, HACD2, HACL1, HCLS1, HDAC11, HEG1, HEMK1, HES1, HESX1, HGD, HHATL, HHLA2, HIGD1A, HLTF, HMCES, HPS3, HRG, HRH1, HSPBAP1, HTR1F, HTR3C, HTR3D, HTR3E, HYAL1, HYAL2, HYAL3, IFRD2, IFT122, IFT57, IFT80, IGF2BP2, IGSF10, IGSF11, IHO1, IL12A, IL17RB, IL17RC, IL17RD, IL17RE, IL1RAP, IL20RB, IL5RA, ILDR1, IMPDH2, IMPG2, INKA1, IP6K1, IP6K2, IQCB1, IQCF1, IQCF2, IQCF3, IQCF5, IQCF6, IQCJ, IQCJ-SCHIP1, IQSEC1, IRAK2, ISY1, ISY1-RAB43, ITGA9, ITGB5, ITIH1, ITIH3, ITIH4, ITPR1, JAGN1, KALRN, KAT2B, KBTBD12, KBTBD8, KCNAB1, KCNH8, KCNMB2, KCNMB3, KCTD6, KIAA1143, KIF15, KIF9, KLF15, KLHDC8B, KLHL18, KLHL24, KLHL40, KLHL6, KNG1, KPNA1, KPNA4, KRABD1, KY, LAMB2, LAMP3, LARS2, LEKR1, LHFPL4, LIMD1, LIPH, LMCD1, LMLN, LMOD3, LNP1, LPP, LRCH3, LRIG1, LRRC15, LRRC2, LRRC31, LRRC34, LRRC3B, LRRC58, LRRFIP2, LRRIQ4, LRRN1, LRTM1, LSAMP, LSG1, LSM3, LSMEM2, LTF, LXN, LYZL4, LZTFL1, MAGEF1, MAGI1, MANF, MAP3K13, MAP4, MAP6D1, MAPKAPK3, MASP1, MB21D2, MBD4, MBNL1, MCCC1, MCF2L2, MCM2, MECOM, MED12L, MELTF, METTL6, MFN1, MFSD1, MGLL, MISO1, MITF, MIX23, MKRN2, MKRN2OS, MLF1, MLH1, MME, MOBP, MON1A, MORC1, MRAS, MRPL3, MRPL47, MRPS22, MRPS25, MSL2, MST1, MST1R, MTMR14, MUC13, MUC20, MUC4, MUSTN1, MYD88, MYH15, MYL3, MYLK, MYNN, MYRIP, NAA50, NAALADL2, NBEAL2, NCBP2, NCBP2AS2, NCEH1, NCK1, NCKIPSD, NDUFAF3, NDUFB4, NDUFB5, NECTIN3, NEK10, NEK11, NEK4, NFKBIZ, NGLY1, NICN1, NISCH, NIT2, NKIRAS1, NKTR, NLGN1, NMD3, NME6, NME9, NMNAT3, NPHP3, NPRL2, NR1D2, NR1I2, NR2C2, NRROS, NSUN3, NT5DC2, NUDT16, NUP210, NXPE3, OGG1, OPA1, OR5AC2, OR5H1, OR5H14, OR5H15, OR5H2, OR5H6, OR5K1, OR5K2, OR5K3, OR5K4, OSBPL10, OSBPL11, OSTN, OTOL1, OXNAD1, OXSM, OXSR1, OXTR, P2RY1, P2RY12, P2RY13, P2RY14, P3H2, P4HTM, PAK2, PAQR9, PARL, PARP14, PARP15, PARP3, PARP9, PASD1, PBRM1, PCBP4, PCCB, PCNP, PCOLCE2, PCYT1A, PDCD10, PDCD6IP, PDE12, PDHB, PDIA5, PDZRN3, PEX5L, PFKFB4, PFN2, PHC3, PHF7, PHLDB2, PIGX, PIGZ, PIK3CA, PIK3CB, PIK3R4, PLA1A, PLAAT1, PLCD1, PLCH1, PLCL2, PLCXD2, PLD1, PLOD2, PLS1, PLSCR1, PLSCR2, PLSCR4, PLSCR5, PLXNA1, PLXNB1, PLXND1, POC1A, PODXL2, POGLUT1, POLQ, POLR2H, POMGNT2, POPDC2, POU1F1, PP2D1, PPARG, PPM1L, PPM1M, PPP1R2, PPP2R3A, PPP4R2, PRICKLE2, PRKAR2A, PRKCD, PRKCI, PROK2, PROS1, PRR23A, PRR23B, PRR23C, PRR23E, PRRT3, PRSS50, PSMD2, PSMD6, PTH1R, PTPN23, PTPRG, PTX3, PXK, PXYLP1, PYDC2, QRICH1, QTRT2, RAB43, RAB5A, RAB6B, RAB7A, RABL3, RAD18, RAD54L2, RAF1, RAP2B, RARB, RARRES1, RASA2, RASSF1, RBM15B, RBM5, RBM6, RBMS3, RBP1, RBP2, RBSN, RETNLB, RFC4, RFT1, RFTN1, RHO, RHOA, RIOX2, RMP64, RNF123, RNF13, RNF168, RNF7, ROBO1, ROBO2, ROPN1, ROPN1B, RPL14, RPL15, RPL22L1, RPL24, RPL29, RPL32, RPL35A, RPL39L, RPN1, RPP14, RPSA, RPUSD3, RRP9, RSRC1, RTP1, RTP2, RTP3, RTP4, RUBCN, RUVBL1, RYBP, RYK, SACM1L, SAMD7, SATB1, SCAP, SCHIP1, SCN10A, SCN11A, SCN5A, SEC13, SEC22A, SEC22C, SEC61A1, SEC62, SELENOK, SELENOT, SEMA3B, SEMA3F, SEMA3G, SEMA5B, SENP2, SENP5, SENP7, SERP1, SERPINI1, SERPINI2, SETD2, SETD5, SETMAR, SFMBT1, SGO1, SH3BP5, SHISA5, SHOX2, SHQ1, SI, SIAH2, SIDT1, SKIL, SLC12A8, SLC15A2, SLC22A13, SLC22A14, SLC25A20, SLC25A26, SLC25A36, SLC25A38, SLC26A6, SLC2A2, SLC33A1, SLC35A5, SLC35G2, SLC38A3, SLC41A3, SLC49A4, SLC4A7, SLC51A, SLC6A1, SLC6A11, SLC6A20, SLC6A6, SLC7A14, SLC9A9, SLC9C1, SLCO2A1, SLITRK3, SLMAP, SMARCC1, SMC4, SMCO1, SNRK, SNTN, SNX4, SOX14, SOX2, SPATA12, SPATA16, SPCS1, SPICE1, SPINK8, SPSB4, SPTSSB, SRGAP3, SRPRB, SS18L2, SSR3, SST, SSUH2, ST3GAL6, ST6GAL1, STAB1, STAC, STAG1, STIMATE, STIMATE-MUSTN1, STT3B, STX19, STXBP5L, SUCLG2, SUCNR1, SUMF1, SUSD5, SYN2, SYNPR, TADA3, TAFA1, TAFA4, TAGLN3, TAMM41, TASOR, TATDN2, TBC1D23, TBC1D5, TBCCD1, TBL1XR1, TCAIM, TCTA, TEX264, TEX55, TF, TFDP2, TFG, TFRC, TGFBR2, TGM4, THOC7, THPO, THRB, THUMPD3, TIGIT, TIMMDC1, TIMP4, TIPARP, TKT, TLR9, TM4SF1, TM4SF18, TM4SF19, TM4SF4, TMA7, TMCC1, TMEM108, TMEM115, TMEM158, TMEM207, TMEM212, TMEM39A, TMEM40, TMEM41A, TMEM42, TMEM43, TMEM44, TMEM45A, TMEM89, TMF1, TMIE, TMPPE, TMPRSS7, TNFSF10, TNIK, TNK2, TNNC1, TOMM70, TOP2B, TOPAZ1, TOPBP1, TP63, TPRA1, TPRG1, TRA2B, TRAIP, TRAK1, TRANK1, TRAT1, TREX1, TRH, TRIM42, TRIM59, TRIM71, TRMT10C, TRNT1, TRPC1, TSC22D2, TSEN2, TTC14, TTC21A, TTLL3, TUSC2, TWF2, TXNRD3, U2SURP, UBA3, UBA5, UBA7, UBE2E1, UBE2E2, UBP1, UBXN7, UCN2, ULK4, UMPS, UPK1B, UQCC5, UQCRC1, UROC1, USF3, USP13, USP19, USP4, UTS2B, VEPH1, VGLL3, VGLL4, VHL, VILL, VIPR1, VPS8, VWA5B2, WDR48, WDR49, WDR53, WDR5B, WDR6, WDR82, WNT5A, WNT7A, WWTR1, XCR1, XIRP1, XPC, XRN1, XXYLT1, XYLB, YEATS2, ZBBX, ZBED2, ZBTB11, ZBTB20, ZBTB38, ZBTB47, ZCWPW2, ZDHHC19, ZDHHC23, ZDHHC3, ZIC1, ZIC4, ZKSCAN7, ZMAT3, ZMYND10, ZNF148, ZNF197, ZNF35, ZNF385D, ZNF445, ZNF501, ZNF502, ZNF589, ZNF619, ZNF620, ZNF621, ZNF639, ZNF654, ZNF660, ZNF662, ZNF717, ZNF80, ZNF852, ZNF860, ZPLD1, ZXDC

Column: 42003_2023_4683_MOESM7_ESM.xls-Chr4-f_Gene_ID
Caption: for those involved in neurodevelopment and neurodevelopmental and neurological disease (Fig. 1f, Supplementary Data **4**)  Supplementary Data 4
Genes (81): AADAT, ADAM29, AFF1, AFG2A, AIMP1, ANK2, ARFIP1, ARSJ, ATOH1, BBS12, BLOC1S4, C1QTNF7, C4orf51, CAMK2D, CCDC158, CCSER1, CD38, CEP44, CHIC2, CLCN3, DGKQ, FNIP2, FRAS1, FRG1, GABRA2, GAK, GALNT7, GATB, GLRA3, GNPDA2, GRXCR1, GSX2, HOPX, HPF1, HTN3, KCTD8, KIAA0232, KIT, LARP1B, LEF1, LETM1, LIMCH1, LRBA, LRPAP1, MAB21L2, MAP9, MCUB, MRPL1, N4BP2, NEK1, NSUN7, PCDH7, PDGFRA, PI4K2B, PIGG, PLAC8, PPID, PRSS12, PRSS48, RAP1GDS1, RAPGEF2, RASGEF1B, RELL1, SEC24D, SH3D19, SLAIN2, SNX25, SOWAHB, SPATA18, STX18, SULT1B1, TACR3, TEC, TECRL, TLR1, TMEM154, TTC29, UBA6, ZFP42, ZNF141, ZNF732

Column: 42003_2023_4683_MOESM7_ESM.xls-Chr4-l_Gene_ID
Caption: for those involved in neurodevelopment and neurodevelopmental and neurological disease (Fig. 1f, Supplementary Data **4**)  Supplementary Data 4
Genes (75): AADAT, AFF1, ANK2, ANXA3, APBB2, ARHGEF38, CASP6, CC2D2A, CLCN3, COQ2, COX7B2, CXXC4, EDNRA, FGF2, FGFBP1, FHIP1A, FIP1L1, FNIP2, FRAS1, FSTL5, GAK, GALNT7, GASK1B, GIMD1, GLRA3, GPM6A, GSX2, HPF1, HTN1, INTU, KCTD8, KIAA0232, LARP1B, LDB2, LETM1, LIMCH1, LRBA, MSANTD1, NAA11, NOCT, PDE6B, PDGFRA, PGCKA1, PGM2, PRSS48, QRFPR, RHOH, SEC24D, SHROOM3, SLAIN2, SLC26A1, SMARCAD1, SNX25, SPINK2, SPMIP2, SPRY1, STOX2, SULT1E1, TBC1D14, TECRL, TET2, TIGD4, TLR6, TRIM60, TRIML2, TSPAN5, UBA6, UGT8, USP46, YIPF7, ZCCHC4, ZFP42, ZNF141, ZNF732, ZNF827

Column: 42003_2023_4683_MOESM7_ESM.xls-4-ID
Caption: for those involved in neurodevelopment and neurodevelopmental and neurological disease (Fig. 1f, Supplementary Data **4**)  Supplementary Data 4
Genes (718): AADAT, AASDH, ABCE1, ABCG2, ABHD18, ABLIM2, ABRAXAS1, ACOX3, ACSL1, ADAD1, ADAM29, ADAMTS3, ADD1, ADGRA3, ADGRL3, ADH1A, ADH1B, ADH1C, ADH4, ADH5, ADH6, ADH7, ADRA2C, AFAP1, AFF1, AFG2A, AFM, AFP, AGA, AIMP1, ALB, ALPK1, AMBN, AMTN, ANAPC10, ANAPC4, ANK2, ANKRD17, ANKRD37, ANKRD50, ANTXR2, ANXA10, ANXA3, ANXA5, AP1AR, APBB2, ARAP2, AREG, ARFIP1, ARHGAP10, ARHGAP24, ARHGEF38, ARL9, ARLN, ARSJ, ART3, ASB5, ASIC5, ASPNAT, ATOH1, ATP10D, ATP5ME, ATP8A1, BANK1, BBS12, BBS7, BDH2, BEND4, BLOC1S4, BLTP1, BMP2K, BMP3, BMPR1B, BOD1L1, BST1, BTC, C1QTNF7, C4orf17, C4orf33, C4orf36, C4orf46, C4orf51, CABS1, CAMK2D, CASP3, CASP6, CBR4, CC2D2A, CCDC110, CCDC149, CCDC158, CCKAR, CCNA2, CCNG2, CCNI, CCSER1, CD38, CDKL2, CDKN2AIP, CDS1, CENPC, CENPE, CENPU, CEP135, CEP44, CFAP184, CFAP299, CFAP96, CFAP97, CFI, CHIC2, CHRNA9, CISD2, CLCN3, CLDN22, CLDN24, CLGN, CLNK, CLOCK, CLRN2, CNGA1, CNOT6L, COL25A1, COMMD8, COPS4, COQ2, CORIN, COX18, COX7B2, CPE, CPEB2, CPLX1, CPZ, CRACD, CRMP1, CSN1S1, CSN2, CSN3, CTBP1, CTSO, CWH43, CXCL1, CXCL10, CXCL11, CXCL13, CXCL2, CXCL3, CXCL5, CXCL6, CXCL8, CXCL9, CXXC4, CYP2U1, CYP4V2, CYTL1, DAPP1, DCAF16, DCAF4L1, DCHS2, DCK, DCLK2, DCTD, DCUN1D4, DDIT4L, DDX60, DDX60L, DEFB131A, DGKQ, DHX15, DKK2, DMP1, DNAJB14, DOK7, DRD5, DSPP, DTHD1, DUX4, EDNRA, EGF, EIF4E, ELF2, ELMOD2, ELOVL6, EMCN, ENAM, ENOPH1, ENPEP, ENPP6, EPGN, EPHA5, EREG, ERVMER34-1, ETFDH, ETNPPL, EVC, EVC2, EXOC1, EXOSC9, F11, FABP2, FAM114A1, FAM13A, FAM149A, FAM184B, FAM193A, FAM241A, FAM47E, FAM47E-STBD1, FAM53A, FAT1, FAT4, FBXL5, FBXO8, FBXW7, FDCSP, FGA, FGB, FGF2, FGF5, FGFBP1, FGFBP2, FGFR3, FGFRL1, FGG, FHDC1, FHIP1A, FIP1L1, FNIP2, FRAS1, FREM3, FRG1, FRYL, FSTL5, G3BP2, GAB1, GABRA2, GABRA4, GABRB1, GABRG1, GAK, GALNT7, GALNTL6, GAR1, GASK1B, GATB, GBA3, GC, GIMD1, GK2, GK3, GLRA3, GLRB, GNPDA2, GNRHR, GPM6A, GPR78, GPRIN3, GRIA2, GRID2, GRK4, GRPEL1, GRSF1, GRXCR1, GSTCD, GSX2, GUCY1A1, GUCY1B1, GUF1, GYPA, GYPB, GYPE, H2AZ1, HADH, HAND2, HAUS3, HELQ, HELT, HERC3, HERC5, HERC6, HGFAC, HHIP, HMGB2, HMX1, HNRNPD, HNRNPDL, HOPX, HPF1, HPGD, HPGDS, HPSE, HS3ST1, HSD17B11, HSD17B13, HSPA4L, HTN1, HTN3, HTRA3, HTT, IBSP, IDUA, IGFBP7, IL15, IL2, IL21, ING2, INPP4B, INTS12, INTU, IRF2, JADE1, JAKMIP1, JCHAIN, KCNIP4, KCTD8, KDR, KIAA0232, KIT, KLB, KLF3, KLHL2, KLHL5, KLHL8, KLKB1, LAMTOR3, LAP3, LARP1B, LARP7, LCORL, LDB2, LEF1, LETM1, LGI2, LIAS, LIMCH1, LIN54, LNX1, LRAT, LRBA, LRIT3, LRP2BP, LRPAP1, LRRC66, LSM6, LYAR, MAB21L2, MAD2L1, MAEA, MAML3, MAN2B2, MANBA, MAP9, MAPK10, MCUB, MED28, MEPE, METAP1, METTL14, MFAP3L, MFSD8, MGARP, MGST2, MMAA, MMRN1, MND1, MOB1B, MRFAP1, MRFAP1L1, MRPL1, MRPS18C, MSANTD1, MSMO1, MSX1, MTHFD2L, MTNR1A, MTTP, MUC7, MXD4, MYL5, MYOZ2, N4BP2, NAA11, NAA15, NAAA, NAF1, NAP1L5, NCAPG, NDNF, NDST3, NDST4, NDUFC1, NEIL3, NEK1, NELFA, NEUROG2, NFKB1, NFXL1, NICOL1, NIPAL1, NKX3-2, NKX6-1, NMU, NOA1, NOAZFP, NOCT, NOP14, NPFFR2, NPNT, NPY1R, NPY2R, NPY5R, NR3C2, NSD2, NSG1, NSUN7, NUDT6, NUDT9, NUP54, NWD2, OCIAD1, OCIAD2, ODAM, ODAPH, OPRPN, OSTC, OTOP1, OTUD4, PABPC4L, PACRGL, PAICS, PALLD, PAPSS1, PAQR3, PARM1, PCDH10, PCDH18, PCDH7, PCGF3, PDCL2, PDE5A, PDE6B, PDGFC, PDGFRA, PDHA2, PDLIM3, PDLIM5, PDS5A, PF4, PF4V1, PGCKA1, PGM2, PGRMC2, PHOX2B, PI4K2B, PIGG, PIGY, PITX2, PKD2, PLA2G12A, PLAC8, PLK4, PLRG1, POLN, POLR2B, POU4F2, PPA2, PPARGC1A, PPAT, PPBP, PPEF2, PPID, PPM1K, PPP2R2C, PPP3CA, PRDM5, PRDM8, PRIMPOL, PRKG2, PRMT9, PROM1, PRR27, PRSS12, PRSS48, PSAPL1, PTPN13, PTTG2, PYURF, QDPR, QRFPR, RAB28, RAB33B, RAP1GDS1, RAPGEF2, RASGEF1B, RASL11B, RASSF6, RBM46, RBM47, RBPJ, RCHY1, RELL1, REST, RFC1, RGS12, RHOH, RNF150, RNF175, RNF212, RNF4, RPL34, RPL9, RPS3A, RRH, RUFY3, RWDD4, RXFP1, S100P, SAP30, SCARB2, SCD5, SCFD2, SCLT1, SCOC, SCRG1, SDAD1, SEC24B, SEC24D, SEC31A, SEL1L3, SEPSECS, SETD7, SFRP2, SGCB, SGMS2, SH3BP2, SH3D19, SH3RF1, SH3TC1, SHISA3, SHROOM3, SLAIN2, SLBP, SLC10A4, SLC10A6, SLC10A7, SLC25A31, SLC25A4, SLC26A1, SLC2A9, SLC30A9, SLC34A2, SLC39A8, SLC49A3, SLC4A4, SLC75A1, SLC7A11, SLC9B1, SLC9B2, SLIT2, SMAD1, SMARCA5, SMARCAD1, SMIM14, SMIM20, SMIM43, SMR3A, SMR3B, SNCA, SNX25, SOD3, SORBS2, SORCS2, SOWAHB, SPARCL1, SPATA18, SPATA4, SPCS3, SPINK2, SPMAP2L, SPMIP2, SPOCK3, SPON2, SPP1, SPRY1, SRD5A3, SRP72, STAP1, STATH, STBD1, STIM2, STK32B, STOX2, STPG2, STX18, SULT1B1, SULT1E1, SYNPO2, SYT16, TACC3, TACR3, TADA2B, TAPT1, TBC1D1, TBC1D14, TBC1D19, TBC1D9, TBCK, TDO2, TEC, TECRL, TENM3, TET2, THAP6, THAP9, TIFA, TIGD2, TIGD4, TKTL2, TLL1, TLR1, TLR10, TLR2, TLR3, TLR6, TMA16, TMEM128, TMEM129, TMEM131L, TMEM144, TMEM150C, TMEM154, TMEM156, TMEM165, TMEM175, TMEM184C, TMEM192, TMEM33, TMPRSS11A, TMPRSS11B, TMPRSS11D, TMPRSS11E, TMPRSS11F, TNIP2, TNIP3, TRAM1L1, TRAPPC11, TRIM2, TRIM60, TRIM61, TRIML1, TRIML2, TRMT10A, TRMT44, TRPC3, TSPAN5, TTC29, TXK, UBA6, UBE2D3, UBE2K, UCHL1, UCP1, UFSP2, UGDH, UGT2A1, UGT2A2, UGT2A3, UGT2B10, UGT2B11, UGT2B15, UGT2B17, UGT2B28, UGT2B4, UGT2B7, UGT8, UNC5C, USO1, USP17L10, USP17L11, USP17L12, USP17L13, USP17L15, USP17L17, USP17L19, USP17L20, USP17L24, USP17L27, USP17L28, USP17L30, USP17L5, USP38, USP46, USP53, UTP3, UVSSA, VEGFC, WDFY3, WDR1, WDR17, WDR19, WFS1, WWC2, YIPF7, YTHDC1, ZAR1, ZBED11, ZBTB49, ZCCHC4, ZFP42, ZFYVE28, ZGRF1, ZNF141, ZNF518B, ZNF595, ZNF718, ZNF721, ZNF732, ZNF827

Column: 42003_2023_4683_MOESM7_ESM.xls-Chr5-f_Gene_ID
Caption: for those involved in neurodevelopment and neurodevelopmental and neurological disease (Fig. 1f, Supplementary Data **4**)  Supplementary Data 4
Genes (84): ACTBL2, ADAM19, ADGRV1, AFF4, AGGF1, ALDH7A1, ANKHD1-EIF4EBP3, ANKRD31, ARB2A, ARHGEF37, ATG10, BDP1, C5orf34, C9, CARTPT, CLTB, CNOT6, COL23A1, CTNNA1, DMXL1, DTWD2, EDIL3, EMB, EPB41L4A, ERBIN, F2R, FAM170A, FAM174A, FAM193B, FBXL17, FBXW11, FER, FYB1, GAPT, GNPDA1, GOLPH3, HCN1, HSPA4, IPO11, IQGAP2, KGD4, KIF4B, LRRC70, MAT2B, MSH3, MYOT, NIPBL, NMUR2, NNT, NPM1, NUP155, OCLN, OR2Y1, OSMR, PARP8, PDE4D, PIK3R1, POC5, POLK, PRKAA1, RANBP17, RNF180, SCAMP1, SELENOP, SIL1, SIMC1, SLC38A9, SMIM15, SNX2, SNX24, SPOCK1, SQSTM1, SSBP2, SV2C, TBCA, TENM2, TIMD4, TMED7, TTC33, TXNDC15, UIMC1, WDR70, XRCC4, ZDHHC11

Column: 42003_2023_4683_MOESM7_ESM.xls-Chr5-l_Gene_ID
Caption: for those involved in neurodevelopment and neurodevelopmental and neurological disease (Fig. 1f, Supplementary Data **4**)  Supplementary Data 4
Genes (95): ADGRV1, AGGF1, ANKDD1B, ANKHD1, ANKRD55, AP3B1, ARRDC3, ATG10, ATOX1, BDP1, C5orf15, C9, CDH18, CDK7, CDO1, CHD1, CLK4, CTNNA1, DAB2, DCANP1, DCP2, DDX4, DMXL1, DTWD2, EFNA5, EMB, EPB41L4A, ERBIN, F2RL1, FAF2, FAM153A, FGF10, FGF18, GDNF, GRIA1, GTF2H2C, HAVCR1, HMGCR, HNRNPA0, HSPB3, IQGAP2, KIAA0825, KLHL3, LRRC70, LRRTM2, MAN2A1, MAP1B, MAP3K1, MCCC2, MGAT1, MRNIP, MTMR12, NDFIP1, NIPAL4, NIPBL, NNT, OSMR, PAIP1, PARP8, PCBD2, PDZD2, PHAX, PPARGC1B, PPIC, PRKAA1, RAB3C, RAI14, RANBP17, RASGRF2, RGS7BP, RPS23, SCAMP1, SCGB3A1, SGCD, SIMC1, SLC30A5, SLIT3, SNX24, SPZ1, ST8SIA4, STK10, SV2C, TENM2, TMED9, UIMC1, VCAN, WDR70, WNT8A, ZBED3, ZBTB35, ZCCHC10, ZDHHC11, ZNF346, ZNF622, ZSWIM6

Column: 42003_2023_4683_MOESM7_ESM.xls-5-hg19_kgXref_geneSymbol
Caption: for those involved in neurodevelopment and neurodevelopmental and neurological disease (Fig. 1f, Supplementary Data **4**)  Supplementary Data 4
Genes (831): ABLIM3, ACOT12, ACSL6, ACTBL2, ADAM19, ADAMTS12, ADAMTS16, ADAMTS19, ADAMTS2, ADAMTS6, ADCY2, ADGRV1, ADRA1B, ADRB2, AFAP1L1, AFF4, AGGF1, AGXT2, AHRR, ALDH7A1, AMACR, ANKDD1B, ANKH, ANKHD1, ANKHD1-EIF4EBP3, ANKRA2, ANKRD31, ANKRD33B, ANKRD34B, ANKRD55, ANXA2R, ANXA6, AP3B1, AP3S1, APBB3, APC, ARAP3, ARB2A, ARHGAP26, ARHGEF28, ARHGEF37, ARL10, ARL14EPL, ARL15, ARRDC3, ARSB, ARSI, ARSK, ATG10, ATG12, ATOX1, ATP10B, ATP6V0E1, ATPSCKMT, B4GALT7, BASP1, BDP1, BHMT, BHMT2, BNIP1, BOD1, BRD8, BRD9, BRIX1, BTF3, BTNL3, BTNL8, BTNL9, C1QTNF2, C1QTNF3, C5orf15, C5orf22, C5orf24, C5orf34, C5orf46, C5orf47, C5orf52, C5orf58, C5orf63, C6, C7, C9, CAMK2A, CAMK4, CAMLG, CANX, CAPSL, CARD6, CARTPT, CAST, CATSPER3, CBY3, CCDC112, CCDC125, CCDC127, CCDC152, CCDC69, CCL28, CCNB1, CCNG1, CCNH, CCNI2, CCNJL, CCNO, CCT5, CD14, CD180, CD74, CDC20B, CDC23, CDC25C, CDC42SE2, CDH10, CDH12, CDH18, CDH6, CDH9, CDHR2, CDK7, CDKL3, CDO1, CDX1, CENPH, CENPK, CEP120, CEP72, CERT1, CETN3, CFAP90, CHD1, CHSY3, CKMT2, CLINT1, CLK4, CLPTM1L, CLTB, CMBL, CMYA5, CNOT6, CNOT8, COL23A1, COMMD10, COX7C, CPEB4, CPLANE1, CPLX2, CREBRF, CRHBP, CSF1R, CSF2, CSNK1A1, CSNK1G3, CTNNA1, CTNND2, CTXN3, CWC27, CXCL14, CXXC5, CYFIP2, CYSTM1, DAB2, DAP, DBN1, DCANP1, DCP2, DCTN4, DDX4, DDX41, DDX46, DELE1, DEPDC1B, DHFR, DHX29, DIAPH1, DIMT1, DMGDH, DMXL1, DNAH5, DNAJC18, DNAJC21, DND1, DOCK2, DOK3, DPYSL3, DRD1, DROSHA, DTWD2, DUSP1, EBF1, ECSCR, EDIL3, EFCAB9, EFNA5, EGFLAM, EGR1, EIF4E1B, EIF4EBP3, ELL2, ELOVL7, EMB, ENC1, EPB41L4A, ERAP1, ERAP2, ERBIN, ERCC8, ERGIC1, ESM1, ETF1, EXOC3, F12, F2R, F2RL1, F2RL2, FABP6, FAF2, FAM114A2, FAM13B, FAM151B, FAM153A, FAM169A, FAM170A, FAM174A, FAM193B, FAM53C, FAM81B, FASTKD3, FAT2, FAXDC2, FBLL1, FBN2, FBXL17, FBXL7, FBXO38, FBXO4, FBXW11, FCHO2, FCHSD1, FEM1C, FER, FGF1, FGF10, FGF18, FGFR4, FLT4, FNDC9, FNIP1, FOXD1, FOXI1, FST, FSTL4, FTMT, FYB1, G3BP1, GABRA1, GABRA6, GABRB2, GABRG2, GABRP, GALNT10, GAPT, GARIN3, GCNT4, GDF9, GDNF, GEMIN5, GFM2, GFPT2, GFRA3, GHR, GIN1, GLRA1, GLRX, GM2A, GMCL2, GNPDA1, GOLPH3, GPBP1, GPR150, GPR151, GPRIN1, GPX3, GPX8, GRAMD2B, GRIA1, GRK6, GRM6, GRPEL2, GRXCR2, GTF2H2, GTF2H2C, GZMA, GZMK, HAND1, HAPLN1, HARS1, HARS2, HAVCR1, HAVCR2, HBEGF, HCN1, HDAC3, HEXB, HIGD2A, HINT1, HK3, HMGCR, HMGCS1, HMGXB3, HMHB1, HMMR, HNRNPA0, HNRNPAB, HNRNPH1, HOMER1, HRH2, HSD17B4, HSPA4, HSPA9, HSPB3, HTR1A, HTR4, ICE1, IGIP, IK, IL12B, IL13, IL17B, IL3, IL31RA, IL4, IL5, IL6ST, IL7R, IL9, INSYN2B, IPO11, IQGAP2, IRF1, IRGM, IRX1, IRX2, IRX4, ISL1, ISOC1, ITGA1, ITGA2, ITK, JADE2, JAKMIP2, JMY, KCNIP1, KCNMB1, KCNN2, KCTD16, KDM3B, KGD4, KIAA0825, KIAA1191, KIF20A, KIF2A, KIF3A, KIF4B, KLHL3, LARP1, LARS1, LCP2, LEAP2, LECT2, LHFPL2, LIFR, LIX1, LMAN2, LMBRD2, LMNB1, LNPEP, LOX, LPCAT1, LRRC14B, LRRC70, LRRTM2, LSM11, LTC4S, LVRN, LYRM7, LYSMD3, MACIR, MACROH2A1, MAML1, MAN2A1, MAP1B, MAP3K1, MAPK9, MARVELD2, MAST4, MAT2B, MATR3, MBLAC2, MCC, MCCC2, MCIDAS, MCTP1, MED10, MED7, MEF2C, MEGF10, MFAP3, MGAT1, MGAT4B, MIER3, MINAR2, MOCS2, MRNIP, MROH2B, MRPL22, MRPL36, MRPS27, MRPS30, MSH3, MSX2, MTMR12, MTREX, MTRR, MTX3, MXD3, MYO10, MYOT, MYOZ3, MZB1, N4BP3, NADK2, NAIP, NDFIP1, NDST1, NDUFA2, NDUFAF2, NDUFS4, NDUFS6, NEURL1B, NEUROG1, NHP2, NIM1K, NIPAL4, NIPBL, NKD2, NKX2-5, NLN, NME5, NMUR2, NNT, NOP16, NPM1, NPR3, NR2F1, NR3C1, NREP, NRG2, NSA2, NSD1, NSG2, NSUN2, NUDCD2, NUDT12, NUP155, OCLN, OR2V1, OR2V2, OR2Y1, OR4F16, OSMR, OTP, OTULIN, OTULINL, OXCT1, P4HA2, PAIP1, PAIP2, PAM, PANK3, PARP8, PCBD2, PCDH1, PCDH12, PCDHA1, PCDHA10, PCDHA11, PCDHA12, PCDHA13, PCDHA2, PCDHA3, PCDHA4, PCDHA5, PCDHA6, PCDHA7, PCDHA8, PCDHA9, PCDHAC1, PCDHAC2, PCDHB1, PCDHB10, PCDHB11, PCDHB12, PCDHB13, PCDHB14, PCDHB15, PCDHB16, PCDHB2, PCDHB3, PCDHB4, PCDHB5, PCDHB6, PCDHB7, PCDHB8, PCDHB9, PCDHGA1, PCDHGA10, PCDHGA11, PCDHGA12, PCDHGA2, PCDHGA3, PCDHGA4, PCDHGA5, PCDHGA6, PCDHGA7, PCDHGA8, PCDHGA9, PCDHGB1, PCDHGB2, PCDHGB3, PCDHGB4, PCDHGB5, PCDHGB6, PCDHGB7, PCDHGC3, PCDHGC4, PCDHGC5, PCSK1, PCYOX1L, PDCD6, PDE4D, PDE6A, PDE8B, PDGFRB, PDLIM4, PDLIM7, PDZD2, PELO, PFDN1, PFN3, PGGT1B, PHAX, PHYKPL, PIK3R1, PITX1, PJA2, PKD2L2, PLAC8L1, PLCXD3, PLEKHG4B, PLK2, PLPP1, POC5, POLK, POLR3G, POU4F3, POU5F2, PPARGC1B, PPIC, PPIP5K2, PPP1R2B, PPP2CA, PPP2R2B, PPWD1, PRDM6, PRDM9, PRELID1, PRELID2, PRKAA1, PRLR, PROB1, PROP1, PRR16, PRR7, PRRC1, PSD2, PTCD2, PTGER4, PTTG1, PURA, PWWP2A, RAB24, RAB3C, RACK1, RAD1, RAD17, RAD50, RAI14, RANBP17, RANBP3L, RAPGEF6, RARS1, RASA1, RASGEF1C, RASGRF2, RBM22, RBM27, REEP2, REEP5, RELL2, RETREG1, RFESD, RGMB, RGS14, RGS7BP, RHOBTB3, RICTOR, RIMOC1, RIOK2, RMND5B, RNF130, RNF14, RNF145, RNF180, RNF44, ROPN1L, RPL26L1, RPL37, RPS14, RPS23, RUFY1, RXFP3, S100Z, SAP30L, SAR1B, SCAMP1, SCGB3A1, SCGB3A2, SDHA, SEC24A, SELENOP, SEMA5A, SEMA6A, SERF1A, SERINC5, SETD9, SFXN1, SGCD, SGTB, SH3PXD2B, SH3RF2, SH3TC2, SHISAL2B, SHROOM1, SIL1, SIMC1, SKIC3, SKP1, SKP2, SLC12A2, SLC12A7, SLC1A3, SLC22A4, SLC22A5, SLC23A1, SLC25A2, SLC25A46, SLC25A48, SLC26A2, SLC27A6, SLC30A5, SLC34A1, SLC35A4, SLC36A1, SLC36A2, SLC36A3, SLC38A9, SLC45A2, SLC4A9, SLC6A18, SLC6A19, SLC6A3, SLC6A7, SLC9A3, SLCO4C1, SLCO6A1, SLF1, SLIT3, SLU7, SMAD5, SMIM15, SMIM3, SMN1, SMN2, SNCAIP, SNCB, SNX18, SNX2, SNX24, SOWAHA, SOX30, SPARC, SPATA24, SPATA9, SPDL1, SPEF2, SPINK1, SPINK13, SPINK14, SPINK5, SPINK6, SPINK7, SPINK9, SPMIP10, SPOCK1, SPRY4, SPZ1, SQSTM1, SRA1, SRD5A1, SREK1, SREK1IP1, SRFBP1, SRP19, SSBP2, ST8SIA4, STARD4, STC2, STING1, STK10, STK32A, SUB1, SV2C, SYNPO, TAF7, TAF9, TARS1, TAS2R1, TBC1D9B, TBCA, TCERG1, TCF7, TCOF1, TENM2, TENT2, TENT4A, TERT, TGFBI, THBS4, THG1L, THOC3, TICAM2, TIFAB, TIGD6, TIMD4, TLX3, TMCO6, TMED7, TMED7-TICAM2, TMED9, TMEM161B, TMEM167A, TMEM171, TMEM174, TMEM232, TMEM267, TNFAIP8, TNIP1, TNPO1, TPPP, TRAPPC13, TRIM23, TRIM36, TRIM41, TRIM52, TRIM7, TRIO, TRIP13, TRPC7, TSLP, TSPAN17, TSSK1B, TTC1, TTC23L, TTC33, TXNDC15, UBE2B, UBE2D2, UBE2QL1, UBLCP1, UBTD2, UGT3A1, UGT3A2, UIMC1, UNC5A, UQCRQ, UTP15, VCAN, VDAC1, WDR36, WDR41, WDR55, WDR70, WNT8A, WWC1, XRCC4, XTBD1, YIPF5, YTHDC2, ZBED3, ZBED8, ZBTB35, ZCCHC10, ZCCHC9, ZDHHC11, ZFP2, ZFP62, ZFR, ZFYVE16, ZMAT2, ZNF300, ZNF346, ZNF354A, ZNF354B, ZNF354C, ZNF366, ZNF454, ZNF474, ZNF608, ZNF622, ZNF879, ZSWIM6

Column: 42003_2023_4683_MOESM7_ESM.xls-Chr6-f_Gene_ID
Caption: for those involved in neurodevelopment and neurodevelopmental and neurological disease (Fig. 1f, Supplementary Data **4**)  Supplementary Data 4
Genes (100): AARS2, ADGRB3, AHI1, AKAP7, AKIRIN2, BEND6, BMP5, C6orf89, CARMIL1, CD109, CD2AP, CD83, CEP162, CFB, CLDN20, CNKSR3, COL19A1, DAXX, DEF6, DEK, DNAH8, DST, DTNBP1, ELOVL5, ESR1, FARS2, FBXL4, FILIP1, FNDC1, FYN, GJA1, GSTA1, GTF2H5, HDDC2, HDGFL1, HEY2, HLA-DOA, HLA-DRB1, HLA-E, HTR1E, ID4, IMPG1, IPCEF1, IYD, JARID2, KHDRBS2, LAMA2, LATS1, LIN28B, LRFN2, ME1, MICA, MLN, MRS2, MUC21, NUP153, NUS1, PCMT1, PHACTR1, PKHD1, POLH, PPARD, PRDM13, PREP, PRIM2, PRKN, PTCHD4, RAB23, RFPL4B, RMND1, RNGTT, RPF2, RPP21, RPS10-NUDT3, SCML4, SEC63, SERAC1, SESN1, SLC17A5, SLC17A6, SLC17A7, SLC17A8, SMPDL3A, SNRPC, SNX3, TFAP2D, TMEM170B, TNFRSF21, TRERF1, TRIM26, TSBP1, TULP4, UBR2, USP49, UTRN, WHR1, ZBTB9, ZFP57, ZNF292, ZNF318

Column: 42003_2023_4683_MOESM7_ESM.xls-Chr6-l_Gene_ID
Caption: for those involved in neurodevelopment and neurodevelopmental and neurological disease (Fig. 1f, Supplementary Data **4**)  Supplementary Data 4
Genes (89): ABCC10, AFG1L, AHI1, AKAP7, ARID1B, BAK1, BEND6, BLTP3A, C2, C4B_2, C6orf15, CCN6, CD2AP, CEP57L1, CLDN20, CLVS2, CNKSR3, COL12A1, COL21A1, COL9A1, DCPH1, DTNBP1, ESR1, FAXC, FRK, GJB7, GLP1R, GNL1, GPLD1, GPX6, GSTA5, H4C12, HDAC2, HLA-A, HLA-C, HLA-DPA1, HLA-DQA1, HLA-E, HLA-F, HSF2, HTR1B, HTR1E, JARID2, KHDC1, KIF13A, KIFC1, LGSN, LMBRD1, LRP11, MARCKS, MBOAT1, MCHR2, MDFI, MED20, MUC22, NEU1, NRN1, NRSN1, NUP43, OGFRL1, OSTM1, PACRG, PI16, PLEKHG1, PNRC1, POLH, POPDC1, PPARD, PPP1R3G, PRDM1, PRIM2, PRSS35, RPS10, SASH1, SCAF8, SCGN, SEC63, SENP6, SERAC1, SLC35F1, SMLR1, SPATS1, TBC1D7, TBX18, TFAP2B, TIAM2, TMEM181, TULP4, UBR2
